Paper: PMC4305353
Gene lists read by software from the paper's tables and supplementary files (Rummagene). Names were converted to human gene symbols, whatever the organism studied; row order is not kept.

Column: v1.xml-Table_1-Cholinergic
Genes (22): CHAT, CHRM2, DRD1, DRD5, GABRA1, GABRA3, GABRG2, GABRQ, GAD1, GBX2, HTR2C, LHX8, NOS1, NPY, NPY2R, NTRK1, OPRK1, OPRM1, SLC18A3, SLC5A7, SLITRK5, SST
